Paper: PMC3778950
Source: Rummagene, which extracts columns of genes from supplementary tables. Genes are given as human symbols even where the study used another organism, and not in the table's order.

Column: 439_2013_Article_1331.pdf-1-Gene
Genes (11): ABCB4 ATM FLCN LPA MC2R MLH1 MYBPC3 NPHP4 SERPIND1 USH2A WDR36

Column: 439_2013_Article_1331.pdf-10-Unnamed_1
Genes (34): CACNA1A CACNB4 CLCN5 CLCNKA DES DSG2 ELANE FOXC1 GDAP1 GJB1 HSD11B1 LDLR LMNA LRRK2 MYBPC3 MYH6 MYH7 MYL2 NPHP1 OCA2 PCDH19 PINK1 PKP2 PMP22 POLG PTPN11 PYGM SCN9A SLC3A1 SOD1 SPINK1 TYR VAPB ZIC3

Column: 439_2013_Article_1331.pdf-10-Unnamed_2
Genes (27): APOB C9orf72 CEP290 CLCNKB CNTF CPT2 DES DSC2 DSG2 EGR2 H6PD LDLRAP1 MFN2 MYL3 OCRL PCSK9 PITX2 PKP2 PRKN PRSS1 SCN1A SLC25A4 SLC45A2 SLC7A9 SOS1 TSPYL4 TTN

Column: 439_2013_Article_1331.pdf-11-Unnamed_1
Genes (22): AKR1D1 APC BACH2 BMPR2 BRCA1 EPCAM FAS HNF1A MUTYH MVK NEK1 NHLRC1 NOD2 NPHS2 PKD1 POLG PROC RNF216 SFTPC TNFRSF1A UROS ZMPSTE24

Column: 439_2013_Article_1331.pdf-11-Unnamed_2
Genes (24): ABCA3 ALAS2 BRCA2 CASP10 CLN5 DYNC2H1 HNF1B HNF4A IL10 LMNA MLH1 MSH2 MSH6 NLRP3 OTUD4 PALB2 PKD2 PPP1R3C PRF1 PROS1 SERPIND1 SKIC2 THBS1 TNFRSF1A
